Paper: PMC11410558
Source: Rummagene, which extracts columns of genes from supplementary tables. Genes are given as human symbols even where the study used another organism, and not in the table's order.

Column: JCMM-28-e70102-s002.xlsx-Sheet1-Supplementary_Table_3_The_significance_of_the_top_10_highly_expressed_genes_in_CAF_cluster_6
Genes (10): CLU CRYAB DES HSPB7 KCNMA1 MYH11 PLN SGCA SORBS2 SYNM
